Paper: PMC6444191
Source: Rummagene, which extracts columns of genes from supplementary tables. Genes are given as human symbols even where the study used another organism, and not in the table's order.

Column: Table_1.XLSX-Hoja1-Candidates_genes_for_language_disorders_dyslexia_and_SLI
Caption: The list of core candidates for language (abnormal) development and language evolution (**Supplementary Table S1**)  Click here for additional data file
Genes (31): ARL17A ARL17B ATP2C2 AUTS2 CDK11A CDK11B CEP63 CMIP CNTNAP5 CYP19A1 DIP2A DNAAF4 ERC1 FOXP1 FOXP2 GABARAP GRIN2A GRIN2B KIAA0319 LRRC37A MRPL19 NEGR1 NFXL1 NOP9 PCNT ROBO1 ROBO2 S100B SEMA6D SETBP1 ZNF385D

Column: Table_1.XLSX-Hoja1-Unnamed_5
Caption: The list of core candidates for language (abnormal) development and language evolution (**Supplementary Table S1**)  Click here for additional data file
Genes (149): ABL1 AKT1 ANAPC10 APOE ARHGAP32 ARHGEF6 ARX ASCL1 ASPM AUTS2 BAZ2A BCL11B BGLAP BMP2 BMP7 CAPN15 CBL CDC42 CDC42BPB CDC42EP4 CDH1 CDKN1A CEBPB CEP192 CITED2 CKAP5 CLOCK CNTNAP2 CREBBP CTNNB1 DCC DIP2A DISC1 DISP1 DLL1 DLX1 DLX2 DLX5 DLX6 DNAAF4 DUSP1 DYRK1A EGFR EGR1 ELAVL2 ELP4 EMX2 EP300 ERBB4 ETV4 EXOC6B FEZF2 FGF7 FGF8 FGFR1 FLNA FMR1 FOXA1 FOXA2 FOXG1 FOXO1 FOXP1 FOXP2 GAD1 GADD45G GBX2 GLI3 GTF2I GTF3C3 HES1 HOXA2 HRAS ITGB4 KATNA1 KDM5B LHX2 MAPK1 MAPK14 MECP2 MEF2A MET NCAM1 NCOA6 NFASC NKX2-1 NODAL NOTCH1 NOVA1 NR1H2 NRG1 NRG3 NTN1 OTX2 PAK5 PAK6 PARP1 PAX3 PAX6 PCDH11X PCM1 PCNT PCSK7 PDX1 PIN1 PITPNA PLAUR POU3F2 PQBP1 PTEN PTPRB PVALB RELN ROBO1 ROBO2 RUNX1 RUNX2 RUNX3 SATB2 SFRP2 SHH SIRT1 SIX3 SLIT1 SLIT2 SLITRK3 SMAD9 SMURF1 SOX10 SOX2 SOX3 SPAG5 SPP1 SRGAP2 SRGAP3 SRPX2 TBR1 TLE2 TLE3 TP53 TSC1 USF1 USH2A VCAM1 VCAN VDR WNT5A YAP1 ZBTB20 ZEB2
